Paper: PMC6312446
Gene lists read by software from the paper's tables and supplementary files (Rummagene). Names were converted to human gene symbols, whatever the organism studied; row order is not kept.

Column: SCT3-8-66.nxml--Gene
Caption: cardiac function. For example: gene therapy (i.e., induced overexpression) has been applied to upregulate SERCA**2**  Studies that have generated in vitro disease models and studies that have repaired and rescued in vitro disease phenotypesSCN5APRKAG2DMDCALM2ADRB2 GRK5 RYR2 ACTC1TNNT2
Genes (5): CALM2 DMD PRKAG2 SCN5A TNNT2
